Source: Rummagene, which extracts columns of genes from supplementary tables. Genes are given as human symbols even where the study used another organism, and not in the table's order.

Genes (6): BTK STAT3 EGFR BRD9 AR IRAK4
Column: fonc-15-1676414.nxml-Table_1-Targets

Paper: PMC12597787
